Paper: PMC4049589
Source: Rummagene, which extracts columns of genes from supplementary tables. Genes are given as human symbols even where the study used another organism, and not in the table's order.

Column: pone.0097581.s001.docx-0-Antigen
Caption: EPOS guidelines [11]. More detailed information can be found in this article’s Online Repository (**file S1**)  (DOCX)  Click here for additional data file
Genes (7): CD4, CD8A, IL10, IL17A, IL22, IL4, IL5
